Paper: PMC6961462
Source: Rummagene, which extracts columns of genes from supplementary tables. Genes are given as human symbols even where the study used another organism, and not in the table's order.

Column: NIHMS1544104-supplement-Sup_Tab.xlsx-Sup_Table_3_a-Supplementary_Table_3_Genes_Regulated_by_A_MYB_in_Humans_and_Macaques_Bold_genes_with_reduced_expression_in_Group_3
Caption: (25–31 nt) RNA sequencing to define the piRNA repertoire of the post-natal human testis (**Supplementary Table 1**)
Genes (509): ACACA ACBD3 ACER2 ADAM2 AFG2A AGPAT5 AIMP2 AKAP19 AKAP3 ALDOA ALKBH5 ALYREF ANAPC13 ANKRD18A ANKRD30A ANKRD36 ANKRD36B ANKRD36C ANXA4 AP1G1 AP3S1 ARL4A ARL4D ARL6 ARL6IP1 ASNSD1 ATF7IP ATG12 ATG4C ATOX1 AURKA AZI2 BAG2 BAP1 BBIP1 BCLAF1 BRD8 BRMS1 BTBD10 BUB1 BUD31 C14orf119 C3orf85 C5orf58 C7orf57 CACUL1 CACYBP CALM2 CAND1 CAPZA1 CATSPERD CATSPERZ CBLL1 CBX5 CCDC112 CCDC169 CCDC169-SOHLH2 CCDC59 CCDC66 CCDC77 CCDC97 CCNT1 CCNT2 CDC37L1 CDC42SE1 CDCA3 CDCA7L CDKN2B CDO1 CENPM CENPP CEP162 CEP44 CEP63 CEP85 CEP95 CERT1 CFAP45 CHCT1 CHLSN CIC CKAP5 CKS1B CKS2 CLXN CNNM2 CNOT8 COA4 COMMD4 COMMD8 COX20 COXFA4 CPSF6 CREG2 CROCC CSTF1 CSTF2T CTDNEP1 CTDSPL2 CUL3 CUTA CWC25 CYCS CYP4X1 DBF4B DBR1 DDX39A DDX50 DEMA1 DHRS3 DIS3 DLG4 DMRTC2 DNAJB4 DNAJB9 DTL DTWD1 DUSP18 DYRK3 EFCAB7 EID2 EIF2B2 EIF3B EIF4A2 ERLIN2 ESRP2 ETAA1 ETNK1 EZH2 FADS2 FAM117A FAM181A FAM216A FAM227B FBXO33 FBXO34 FBXO8 FEN1 FERRY3 FH FICD FIP1L1 FKBP6 FLVCR1 FMN1 FNTB FRA10AC1 FSIP2 FUBP1 FUT4 FXN GABARAP GABPB2 GALM GEMIN6 GET1 GGTLC2 GIN1 GINS1 GIPC2 GLE1 GMPR2 GOLT1B GOPC GTF2A1 H1-2 H1-4 H2AC18 H2AC6 H2AX H2AZ1 H2AZ2 H2BC3 H2BC5 H3C1 H4C11 H4C12 H4C14 H4C15 H4C16 H4C2 H4C3 H4C5 H4C8 HACD2 HADH HDGFL1 HDGFL2 HENMT1 HNRNPA1 HNRNPAB HNRNPC HNRNPF HNRNPK HNRNPLL HORMAD1 HS2ST1 HSF2 IDI1 IFT122 IFT80 INO80E INTS7 IQCC ITFG2 JTB KASH5 KDM5A KIF20A KIFC1 KLF9 KPNB1 KRT23 LAMTOR5 LCLAT1 LDHAL6B LDHC LIPT1 LNP1 LONP1 LPXN LRR1 LRRC40 LUC7L2 LYPD4 LYZ MAGOHB MARCHF11 MAZ MBD1 MBD4 MCMDC2 MDH1 MEIOC MEIOSIN MEMO1 MEPCE METTL25 MGAT4D MIS18BP1 MLH3 MORC1 MORC3 MPDU1 MRPL13 MRPL19 MRPL45 MRPL51 MRPS33 MT-ATP6 MT-ATP8 MT-CO1 MT-CO2 MT-CO3 MT-CYB MT-ND1 MT-ND2 MT-ND3 MT-ND4 MT-ND4L MT-ND5 MT-ND6 MTBP MTERF1 MTRFR MTTP MYCBP2 MYL12B NBPF1 NBPF10 NDUFA9 NEDD8 NEDD8-MDP1 NEMP2 NKAPD1 NLE1 NME9 NOL8 NR6A1 NRL NUDT2 NUDT4B NUDT6 NUP155 NUP42 NUS1 PAAF1 PABPC3 PAFAH2 PAK4 PAN3 PBK PCNX4 PDAP1 PDE1C PDRG1 PEX1 PEX26 PGAP4 PGD PGM2L1 PHF7 PHLDB3 PIBF1 PIH1D2 PIP4P1 PIWIL1 PIWIL2 PLAAT1 PLAAT5 PMM1 PMS2 PNPLA8 PNPT1 POLDIP3 POLG2 POLK POLR1B POLR1F POLR2E POM121L2 POTEB POTEB2 POTEB3 POTEE POTEH POTEI POTEJ POTEM PPIP5K2 PPM1D PPM1E PPM1G PPP1R2C PPP3R2 PRAMEF26 PRH1 PRPF19 PRPF31 PRR4 PSIP1 PSMD8 PSRC1 PTGES3 PTRH2 QRICH2 QSOX1 RAB3IP RAD51 RAD51AP1 RAE1 RAPGEF6 RBKS RBM14 RBM14-RBM4 RBM46 RBM48 RBM8A RCCD1 RECQL REXO2 REXO5 RFWD3 RGS2 RGS5 RIC8B RMI1 RNF17 RNF20 RPRD1B RPS19 RPS26 RPS29 RSBN1 RUMY4 SAC3D1 SAFB SAP30 SASS6 SBNO1 SCAND3 SDHC SELENOF SF3A2 SF3B1 SHC1 SHTN1 SLC25A35 SLC35B3 SLC4A1AP SLC60A2 SLC71A1 SMARCD2 SMC2 SMC4 SMIM10L1 SNAPC3 SNRNP70 SNRPF SNUPN SNX13 SNX8 SPAG17 SPATS1 SPATS2 SPDYE16 SPPL3 SRP9 SRRT SRSF10 SRSF11 SRSF3 SRSF6 SRSF7 SSBP1 ST13 STAT1 STEAP1 STN1 STT3B SULT1A1 SUPT7L SYCP1 SYNGR4 TADA2A TAS2R14 TASOR2 TBC1D15 TBP TCTA TFPT TFRC THAP5 THOC1 THTPA TIAL1 TIMM23 TKTL2 TLCD3B TMED5 TMEM106B TMEM143 TMEM248 TMEM258 TMEM69 TNFRSF21 TOMM40 TOMM5 TOMM7 TOMM70 TOP2A TRIM45 TRIM50 TRIM61 TRIM73 TRIM74 TRMT10A TRMT13 TRMT61B TSGA10 TTC21A TTI1 TUBA1B TUBGCP3 TXNDC16 TZMP1 U2AF2 UBE2S UCP2 USP17L12 USP17L15 USP17L17 USP17L18 USP17L25 USP17L27 USP5 USP53 VMP1 VPS26C VPS33A VTA1 WDR37 WDR74 WRNIP1 XPNPEP3 YY1AP1 ZBTB32 ZCWPW1 ZCWPW2 ZFAT ZFHX2 ZFP30 ZFP91 ZKSCAN8 ZMAT1 ZNF184 ZNF224 ZNF302 ZNF439 ZNF582 ZNF589 ZNF596 ZNF700 ZNF768 ZNF770 ZNF793 ZNF846 ZSCAN2 ZSCAN29
